Source: Rummagene, which extracts columns of genes from supplementary tables. Genes are given as human symbols even where the study used another organism, and not in the table's order.

Genes (5): EPCAM MLH1 MSH2 MSH6 PMS2
Column: v1.xml-Table_1-Gene

Paper: PMC13739910
